Paper: PMC8471814
Source: Rummagene, which extracts columns of genes from supplementary tables. Genes are given as human symbols even where the study used another organism, and not in the table's order.

Column: membranes-11-00659.nxml--Formulae; membranes-11-00659.nxml--Unnamed_0
Caption: **Table 3**  Bioadhesion strength, adhesion force, and bioadhesion time of the different prepared bio-adhesive filmsF1F2F3F4F5F6F7
Genes (5): ATP5PF F2 F3 F5 F7
